Paper: PMC12174326
Source: Rummagene, which extracts columns of genes from supplementary tables. Genes are given as human symbols even where the study used another organism, and not in the table's order.

Column: 41698_2025_992_MOESM2_ESM.xlsx-Sheet1-Supplementary_Data_1_Top_200_significantly_P_0_05_up-_and_down-regulated_genes_between_responders_and_non-responders_of_training_dataset
Genes (285): ADH1B, C1R, VNN2, C10orf90, C3, IL32, SNCA, SLC24A5, CAV1, GYG2, LOXL4, ITGA3, ALX1, SASH3, COL14A1, IL2RG, PIR, SPRY4, GPR143, CD3D, SAA2, PMEL, TRIB1, KCNJ13, ADGRG1, ERBB3, FBP1, CFH, PLEKHH1, ID4, CORO1A, SORT1, COL11A2, CD52, CCR7, HES6, S100B, SLC22A3, CRYAB, IRS2, CHIT1, CDK2, ADAMDEC1, SEL1L3, H2BC21, CFI, CCL21, SLC5A3, CABLES1, SIGLEC8, SERPINA1, BTBD3, MEGF10, GPR161, CBR3, CD44, NT5DC3, PTGDS, TIMD4, RBP5, GSTA4, TENT5B, CP, CCND1, PODXL2, CITED1, FUCA1, SLC35B2, C4BPA, ETV5, MFAP4, PLEKHB1, RLBP1, LBP, SIRPG, SLAMF6, ENTREP1, ASB11, MAP4K1, ATP1B3, FMN1, CDH1, SLC16A4, LZTS1, LHFPL3, ATP1A1, GAPDHS, ITIH6, ETV1, RTTN, TNFRSF17, GPR174, ETV4, MITF, EDNRB, PKP1, BACE2, ST6GALNAC2, CXCL12, MOK, SPOCK2, FHDC1, ANXA5, PYGL, SLC9A3, MIA, PLAT, USP51, LRRN4CL, FCMR, H2AC6, S100A1, IKZF3, PAX3, PLP1, TMEM117, CLU, TNFRSF19, TBC1D7, LTB, MS4A1, CD320, ELN, APCDD1, NSG1, ITGB3, TFAP2A, CRTAC1, AIF1L, FMO3, SDCBP, SHC4, WWTR1, IGSF3, HSPA2, AP1S2, CD6, S1PR1, CCL28, ARSI, RAB38, TYR, LCK, KCTD15, PHLDA1, DIRAS1, CNIH3, TMT1A, SERPINE2, CCL24, BAIAP2L2, KIF13A, VLDLR, H2BC5, AGT, CD5, MYO10, HLA-DQA1, LOC102724971, DUSP4, TMEM176A, VCAM1, PIP4P2, PRKG2, GZMK, CD19, KCNK2, NAT14, SIT1, LOC102723407, STK32A, MYO5A, OR2I1, MAN1A1, JCHAIN, PTPRZ1, NES, TCL1A, PPP1R16B, PMP22, LDB3, GDF15, HLA-DOA, PYROXD2, RBP7, CCL5, CPEB2, MCOLN3, SLC47A1, DMKN, CFHR1, CD27, NCOR2, METTL9, SLC6A8, MARCO, ST3GAL4, ESRP1, IGSF11, C7, B4GALT6, RXRG, P2RY10, MMRN1, NDRG1, ACSL5, GSTA3, HSPA12A, IGF1R, CCDC8, PFN2, CD79A, MMP17, CD8A, C1S, LAPTM4B, CD37, EXOSC4, HMCN1, RARRES2, TRIM51, NOL3, ZNF704, ASPNAT, TUBB4A, PTPRC, NANOS1, VPREB3, STAM, TMCC2, HSD11B1, H2AC25, IGLL5, BAMBI, DNASE1L3, CD3E, RGS20, MZB1, SELL, FAM107B, CORO2B, TYRO3, TRIM2, AOX1, SGCD, PCDH7, CHI3L1, CR2, CETP, CCDC69, FDCSP, CSPG4, TRIB2, ST3GAL6, NNMT, RBP4, MYC, PTK7, ARNT2, MLANA, PLA2G2D, RHOBTB3, GPM6B, EMP1, PPT2, LNP1, H4C8, HLA-DQB1, HACD1, TMEM176B, CD2, EXTL1, IL33, MFAP2, CXCL13, PHGDH, ADH1C, SERPINF2, SLC6A17, DPT, ALDH2, APOC1, GPRC5B, MLPH, IRF8
